Paper: PMC7890853
Source: Rummagene, which extracts columns of genes from supplementary tables. Genes are given as human symbols even where the study used another organism, and not in the table's order.

Column: 13287_2021_Article_2189.nxml--Cytokine_growth_factor
Caption: (ESC) requires a series of growth factors including BMP4, FGF2, HGF, and Oncostatin M [4**1**]  Description of cytokines and growth factors produced in vivo that may be required for fetal liver HSC culture in the presence of hepatic cells. STM septum transversum mesenchyme, HSPC hematopoietic stem and progenitor cellsSCFTPOIGF2ANGPTL2,3BMP4FGF2HGFOncostatin M
Genes (6): TPO BMP4 KITLG IGF2 HGF FGF2
